Gene lists read by software from the paper's tables and supplementary files (Rummagene). Names were converted to human gene symbols, whatever the organism studied; row order is not kept.

Genes (13): CXCR4 GAPDH ISL1 MAFA MNX1 NKX2-2 NKX6-1 ONECUT1 PAX4 PAX6 PDX1 SLC2A2 SOX17
Column: pone.0094307.s006.docx-0-Gene
Caption: previously described [11]. A list of the primers used can be found in the **table S2**  Primers for quantitative RT-PCR. (DOCX)  Click here for additional data file

Paper: PMC3990550
